Paper: PMC12041846
Source: Rummagene, which extracts columns of genes from supplementary tables. Genes are given as human symbols even where the study used another organism, and not in the table's order.

Column: j_nipt-2024-0016_suppl_001.docx-0-Abbreviation
Genes (72): ABCA1 ADAM17 ADAM19 ANK3 ARC ATF4 ATR BCL2 BDNF CALCB CASP3 CBLN4 CDK5R1 CDKN1A CFP CHRNB2 CNR1 COPS5 CPEB4 CREB1 CRH CRHR1 CXADR DAGLB DIAPH1 DLGAP3 EGR2 EPHB2 EPHX2 FGF9 FMR1 FOXM1 FTO GRID2 GRIN2B GSK3B HOMER1 HPSE ITGB8 KCNQ2 KMT2A KMT2B LEPR LONP1 MAL MAOA MEF2C MTOR NPPA NR4A2 NRP2 PENK PLCB4 PPME1 PRLR PSEN1 PSMF1 RIMS2 RTN4 SCYL1 SHH SIRT1 SKIL SLC12A2 SLC2A3 SMARCA4 TFRC TGFBR1 THRB VEGFD VWF ZBTB17
